Paper: PMC12646666 (part 2 of 2)
Source: Rummagene, which extracts columns of genes from supplementary tables. Genes are given as human symbols even where the study used another organism, and not in the table's order.

Column: jci-135-176403-s293.pdf-49-MAPRE1
Genes (48): ADNP, ARCN1, ATF4, ATP6V1F, BRK1, C1GALT1, C6orf62, CCDC69, CDC14A, CDC27, CDK12, COPA, CRYBG1, CSNK1G3, CSNK2B, DAP3, DCAF8, DNAJB1, EIF4G2, ESCO1, FIP1L1, GABPA, GOLPH3, GPS2, HIPK1, INO80D, JAK1, LARP7, MCUB, MED15, MFNG, PDAP1, POMP, PSMA4, RBM4, SELENOF, SPTY2D1, SUPT5H, THOC7, TINF2, TIPRL, TNPO1, TOPBP1, UBLCP1, UBQLN1, YWHAB, ZC3H18, ZNF706

Column: jci-135-176403-s293.pdf-50-PPP1CA
Genes (49): AKT2, AP3D1, ARL8B, ATF6B, BAX, CAPRIN1, CBLL1, CCDC59, CCNT2, CCT5, CHTOP, COX6A1, CPSF2, DAD1, DCAF10, DCP1A, DNAJC7, FBXO9, GNL3L, GPATCH2L, IDI1, IRAK4, IREB2, KDELR1, LMO4, LTN1, MAN2A1, MAP2K1, MAVS, MON1B, NDUFS1, PRKCSH, PRPF3, PSMB4, PSMF1, PTAR1, RALGAPB, RNF168, RSRC2, SFSWAP, SIN3A, SMAP1, SNW1, SRP54, UQCRC2, USF2, WDFY1, WDR33, ZBED5

Column: jci-135-176403-s293.pdf-51-FDFT1
Genes (44): BANK1, C1orf162, CAMLG, CD22, CD74, CD79A, CD79B, CDC40, CLTA, COBLL1, COX8A, CTDNEP1, DENND4B, DNAJA2, FCER2, FCRL1, FCRLA, HLA-DOA, HLA-DOB, HLA-DPA1, HLA-DPB1, HLA-DQA1, HLA-DQB1, HLA-DRA, HPS1, MIA3, MIB1, MRPL33, MS4A1, NIBAN3, OXA1L, P2RX5, PAX5, POU2AF1, PRDX6, SEC22B, SEPHS2, SNAP29, SPIB, TBCC, TCL1A, TNFRSF13C, TSNAX, VPREB3

Column: jci-135-176403-s293.pdf-52-FCRL5
Genes (47): ADAM28, AFF3, BCL11A, BCL7A, BIRC3, BLK, BLNK, BTLA, CCDC50, CCR6, CD180, CD19, CD24, CD40, CD72, COL19A1, CPNE5, CXCR5, CXXC5, EBF1, FCRL2, FCRL3, HLA-DMB, HLA-DQA2, HLA-DRB1, HLA-DRB5, IFT57, IRF8, KMO, OSBPL10, PALM2AKAP2, PCDH9, PLEKHG1, PLPP5, RAB30, RALGPS2, RASGRP3, RHEX, SEL1L3, SNX22, STAP1, STRBP, SWAP70, TCF4, TPD52, TSPAN13, TSPAN3

Column: jci-135-176403-s293.pdf-53-CIITA
Genes (48): AGPAT5, AIDA, APPL1, ARHGAP17, BACH2, CD52, CDCA7L, CLIC4, CYB561A3, DENND5B, DNAJC10, EZR, FAM3C, FCMR, FGD2, GGA2, HLA-DMA, IKZF3, JCHAIN, LY86, MARCHF1, MEF2C, METTL8, MTSS1, NT5E, OPN3, PARP1, PARP15, PAWR, PDLIM1, PKIG, PNOC, PPM1K, QRSL1, SAV1, SCIMP, SETBP1, SLC9A7, SMC6, TBC1D9, TCF3, TLR10, TMT1A, TRAF5, TTN, USP6NL, ZNF318, ZNF92

Column: jci-135-176403-s293.pdf-54-TMEM19
Genes (47): AIM2, APOBEC3C, ARID5B, BCAS4, BTK, CAMK2D, CCDC6, CD37, CD81, CNR2, DMXL1, DRAM2, EAF2, GLO1, GNA12, GNG7, HDAC9, HSP90AB1, HVCN1, ITPR1, LBH, MBNL3, NOC3L, NUP88, P2RY10, PLAC8, PLEKHF2, POU2F2, RPL12, RPL18A, RPL8, RPS11, RPS23, RPS5, RPS8, SHMT2, SLAMF6, SLC38A1, SMIM14, SNX2, SP140, SYVN1, TMEM156, TRIO, UCP2, VEGFB, ZNF395

Column: jci-135-176403-s293.pdf-55-ST6GAL1
Genes (49): ARHGAP24, CCDC32, CHCHD10, DCK, DENND11, EEF1B2, EEF2, FAM43A, FCGR2B, GSAP, IL4R, MAP4K1, MT-ATP8, MT-CO1, MT-ND4L, NOP53, ODC1, RACK1, RHBDD1, RNASEH2B, RPL10A, RPL11, RPL13, RPL13A, RPL15, RPL18, RPL23A, RPL29, RPL35, RPL36, RPL37A, RPL7A, RPLP0, RPLP2, RPS17, RPS18, RPS19, RPS2, RPS20, RPS21, RPS27, RPSA, SIPA1L3, SLC39A10, SNX5, SYPL1, TAPT1, WDR11, YBX3

Column: jci-135-176403-s293.pdf-56-AKAP11
Genes (48): ANXA6, APEX1, ARHGAP5, CBX5, CEPT1, CTSH, EEF1G, ELK4, GNL3, HSPH1, MT-ATP6, MT-CO2, MT-CO3, MT-ND3, MT-ND5, NAP1L1, PEBP1, PHACTR1, PLEKHA2, PPIA, PRKCE, PRKD3, RPL10, RPL19, RPL21, RPL22, RPL23, RPL26, RPL27, RPL3, RPL32, RPL39, RPL5, RPL9, RPS13, RPS15, RPS16, RPS28, RPS29, RPS4X, RPS6, RPS7, SMDT1, SP140L, TCEA1, TLE5, USP12, ZNF107

Column: jci-135-176403-s293.pdf-57-RPLP1
Genes (46): AMFR, BCL2, BMI1, CCT2, CFAP97, CHD9, CNDP2, ERP29, GPR183, HMGN1, LILRB1, MALT1, MT-ND4, MT-ND6, NME2, NPM1, PPP1R16B, PTMA, RAD50, RHOH, RPL17, RPL27A, RPL31, RPL34, RPL35A, RPL36A, RPL37, RPL38, RPL4, RPL41, RPL6, RPS12, RPS25, RPS27A, RPS3A, SPTBN1, SRSF8, STARD7, SYNGR2, TIFA, TMED8, TMPO, USP28, VPS13C, ZNF22, ZNF480

Column: jci-135-176403-s293.pdf-58-RPS15A
Genes (47): ARL14EP, BANF1, CD2AP, CDC16, DARS1, EEF1A1, GRK3, GUCD1, HINT1, HNRNPA1, HNRNPDL, KMT2A, LARS1, LRPPRC, MT-CYB, MT-ND2, NASP, NOP58, NUCKS1, NUCLEOLIN, OFD1, OOEP, PPDPF, PPP3CC, PWP1, RAN, RCC2, RPL14, RPL24, RPL30, RPL7, RPS3, S1PR1, SELENOH, SLC25A36, SLC25A6, SREBF2, SRSF7, SSRP1, TCERG1, TRAK1, TRIB2, TRIM44, TTC3, USP11, ZBED5, ZNF706

Column: jci-135-176403-s293.pdf-59-WDR43
Genes (48): ABCE1, ACBD3, ADK, AIMP1, BDP1, CCR7, CLEC2D, COX7C, EIF3E, EIF3F, EPRS1, FAM117B, FBL, HHEX, HSPE1, IMP3, KRR1, KYNU, LAIR1, LTB, MBD4, NOLC1, NOP56, NR1D2, NSA2, PEA15, PHF10, RBBP7, RBMX, RNGTT, RPL28, RPL7L1, RPS14, RPS24, RPS26, RSL1D1, SEC62, SINHCAF, SKIC3, SMAD3, SNRPD2, SNX29, SRP72, TOMM6, TOMM7, WDFY4, ZCCHC7, ZNF146

Column: jci-135-176403-s293.pdf-60-SSB
Genes (44): ANKRD10, ATXN7L3B, CCT4, CEBPZ, CLNS1A, CNTRL, DDX18, DDX24, DDX27, EIF1AX, EIF4A2, EIF4B, FNBP4, FUBP1, GOLGA8B, HSD17B4, HSPA4, ILF3, LY9, METAP2, MGAT5, MYCBP2, NCOA3, NFX1, NOL8, PHB2, PHTF2, RAD23A, REL, RPS10, RPS4Y1, SDAD1, SEPTIN6, SH3BP5, SMARCE1, SRSF6, TP53, UHMK1, UHRF2, UPF3A, UQCRH, USP9Y, USPL1, YBX1

Column: jci-135-176403-s293.pdf-61-SNHG25
Genes (49): ANAPC16, BLOC1S6, BTF3, CALHM6, CEP120, CIAO2A, CMPK1, COMMD6, COX20, DCLRE1C, EDEM1, ERAP2, ETNK1, FAU, G3BP1, GLS, GTF3A, HNRNPH1, ITFG2, KTN1, LARP1, MATR3, MGA, MPRIP, MT-ND1, NACA, NBEAL1, PIKFYVE, POLD4, PRKACB, RFC1, RFX7, RHBDF2, SERBP1, SNX3, SOD1, ST13, TASOR, TIA1, TRA2B, TTC9, UBE2N, UBE3A, UFM1, UGCG, UVRAG, ZNF644, ZNF91, ZRANB2

Column: jci-135-176403-s293.pdf-62-RABEP1
Genes (47): ABLIM1, ATP5MC2, BAZ1B, C11orf58, CALR, COX6C, CSNK1G3, DENND4A, DOP1B, EEF1D, EIF3D, EIF3H, ETS1, H4C3, HNRNPA3, HNRNPR, HSP90B1, KDM4C, MTDH, PHC3, PHKB, PNN, PNRC2, PTPN1, RB1, RBM26, RNPS1, RUBCNL, SEC31A, SECISBP2L, SELENOF, SET, SRSF10, STIM2, SYNCRIP, THOC2, TMEM131, TMSB10, TNFAIP8, TOP2B, TTC14, TUT4, URI1, USP24, XPO1, YWHAQ, ZBTB1

Column: jci-135-176403-s293.pdf-63-STX7
Genes (49): ADAM19, AHNAK, ANP32B, ARF6, ARGLU1, ARID1B, ASXL1, BBX, CD47, CD48, CDK14, CYBB, DDX21, DGKD, EIF2S3, EVL, GAPT, HNRNPA2B1, HNRNPD, HSPA8, ITGA4, LRBA, LUC7L3, MAP3K1, MIS18BP1, PABPC1, PCM1, PDE7A, PDS5A, PFDN5, PRRC2B, PXK, RBM3, RCSD1, RPS9, SEMA4B, SESN3, SFPQ, SRSF11, SRSF2, SRSF5, TCF12, TLK1, TPT1, TRIM22, TRIM38, U2SURP, UBA52, UBB

Column: jci-135-176403-s293.pdf-64-ATM
Genes (49): ADD1, AP1B1, API5, ARHGEF7, ARPC5L, ATXN2L, BTAF1, BUB3, CDC40, COX4I1, CREBZF, CYFIP2, DMTF1, DOCK10, EIF3I, EIF5B, FCHSD2, FOXO1, FOXP1, HSP90AA1, HSPD1, IPO7, ITGB7, JADE2, LNPEP, LSM8, MACF1, MAPRE2, MDH1, MEF2A, MPHOSPH10, NOL11, NONO, PPP1CC, PRP4K, PTCD3, RBM6, SCAF4, SFT2D2, SSBP1, TARDBP, TBC1D5, TNRC6A, TRAF3IP3, TRAK2, TUBB, VOPP1, ZCCHC10, ZNF451

Column: jci-135-176403-s293.pdf-65-PA2G4
Genes (49): ANP32E, ATP2A3, ATP5F1A, CENPC, CHD7, CYSLTR1, DHX9, DUT, EFCAB14, EID1, FXYD5, HDAC1, HEATR5B, HECTD4, HMGA1, KHSRP, KLF12, MDFIC, MDN1, MEAF6, NOL7, ORAI2, P2RY8, PABPC4, PHF14, PNISR, POLE3, PRDM2, RAB29, RBM17, RUNX3, SLC25A5, SNU13, SP100, SPCS2, SPTAN1, SRRM1, SRSF3, SUPT16H, TRAM1, TRPM7, UBA2, UBE2G2, UBE2I, UBTF, ZMYND11, ZNF506, ZNF770, ZNF800

Column: jci-135-176403-s293.pdf-66-TRAF3
Genes (49): ACP1, ARAP2, ATF7IP, BLOC1S2, BRI3BP, CAND1, CAPG, CHORDC1, CIRBP, CPSF6, CSNK2A1, DHX36, DKC1, DYRK2, EIF2AK1, FAM107B, FDFT1, GDI2, GSPT1, HMBOX1, HNRNPL, HNRNPM, HSPA9, IER5, LTA4H, MAP4, MDM4, NAA15, NPIPB5, NUMA1, PARP14, PPHLN1, PSME4, PTDSS1, RBBP4, RECQL, SERTAD2, SF3B3, SNRPD3, SUCLG2, TERF2, TOMM20, UQCRB, VHL, VPS36, WDR6, ZC3H15, ZHX2, ZNF721

Column: jci-135-176403-s293.pdf-67-SEPTIN1
Genes (49): ACO2, ASCC3, ATOSA, ATP8A1, C1GALT1, CCAR1, CCDC91, CGGBP1, CNOT7, CUTA, DDB1, DHX15, DNAJC21, DYNC1I2, HECTD1, HNRNPA0, HUWE1, ICE1, JAZF1, KIAA0040, KRT10, KRTCAP2, LEMD3, LUC7L, LUC7L2, MAPKAP1, NCKAP1L, NDUFA5, NFATC2IP, NRIP1, ORMDL3, OXA1L, PCGF5, PDCD4, PDCD6IP, PDIA6, SEC63, SMARCA5, TAF1D, TFAM, TRMT112, UBE2J1, USP14, USP7, UTP6, WASHC4, WBP11, ZBTB20, ZFR

Column: jci-135-176403-s293.pdf-68-PCSK7
Genes (47): ADD3, AKAP9, AP1G2, BMP2K, BRD7, CAST, CCT6A, CCT8, CEP57, COXFA4, CRYBG1, CYP20A1, DDX5, DENR, EIF3K, EIF5A, FBXO7, HNRNPU, KHDRBS1, LENG8, MAT2A, MSI2, MTMR1, NGLY1, NKTR, NSD3, OAS2, OCIAD1, PABPN1, PCNP, POLR1D, PRKX, PSIP1, PTPN2, PURA, PYURF, RAB3GAP1, RASGRP2, RBBP6, RUBCN, SMC3, SMC5, SND1, SNRPE, SREK1, TAF15, XRCC6

Column: jci-135-176403-s293.pdf-69-KLHL5
Genes (49): ABCF1, ADNP, AMBRA1, ANAPC5, ARL5A, ATP5PO, ATP6V1G1, BPTF, C2CD5, CCDC88C, CTR9, CUL5, CWF19L2, DCAF7, DDX50, DIS3, EIF2A, EIF3A, EML4, FAM133B, FAM13B, FAM53B, GABPA, HMGN4, ISCU, LRRC58, MCUB, MFN1, MIDEAS, MLLT6, NDUFB8, NPAT, OST4, PNPLA8, PTBP1, PTGES3, PTPN18, RANBP2, RNASE6, RSL24D1, SMARCC1, SNRPB2, TES, TMEM131L, UBE2D2, UTRN, UXT, ZNF397, ZNF83

Column: jci-135-176403-s293.pdf-70-TMEM248
Genes (49): AFF4, APOBEC3G, ATP5MC3, CBLB, CD84, CDK13, CLINT1, CLK1, CRTC3, CS, CYB5B, DAXX, DDX42, DNAJC8, DNTTIP2, DUSP22, EIF3M, EIF4G2, EPSTI1, ERH, GNAS, GPATCH8, HNRNPF, ITSN2, LONP2, LRCH3, MED1, MTF2, NDUFB2, NIPA2, NUTF2, ORMDL1, PDIA3, PHF1, PPIG, PTPN22, RNF187, RNF41, RPRD2, SF1, SNRNP200, TRIM28, TRIM4, TRIP11, TRRAP, USP1, VAMP8, ZBTB44, ZKSCAN1

Column: jci-135-176403-s293.pdf-71-TTC17
Genes (49): ARL2BP, ATRX, B4GALT1, BTBD1, CACYBP, CHD4, EPS15, FAM117A, HP1BP3, INO80D, IRF3, MARCKSL1, MESD, NUDT3, OXR1, PBRM1, POGZ, POU2F1, PPP2R5E, PSMC6, PUM1, RBM27, RIOK3, RNF19A, RPA2, SEPTIN7, SF3A3, SKIL, SMG1, SMIM7, SNRNP70, SNRPG, SON, SOS1, SRP9, STK17A, SUGP2, SYNRG, TBCA, THAP12, TRIM52, U2AF2, USP16, USP47, VAV3, WDR33, XAF1, YLPM1, ZBTB35

Column: jci-135-176403-s293.pdf-72-OGT
Genes (48): AFTPH, AK2, ATP5PB, BCLAF1, BRD2, CLK2, CNOT1, CNOT4, DCAF8, DSE, DYNLL1, EIF3J, ERCC5, FAM204A, FXR1, GLUD1, ILRUN, KARS1, M6PR, MAPK1IP1L, MFF, MTIF3, NEMF, PITPNB, PPP3CB, PPP4R3A, RBM8A, RBX1, SCFD1, SCP2, SMARCC2, SPCS1, SRRM2, SRSF1, SUMO3, TCP1, THUMPD1, TIAL1, TMC8, TMED10, TMED5, TMEM245, USF2, USF3, VPS35, WHAMM, ZNF207, ZNF24

Column: jci-135-176403-s293.pdf-73-RAB3GAP2
Genes (49): ALKBH5, ATP5MG, BRWD1, CASP8AP2, CBFB, CBX3, CCNL2, CEP350, CNOT2, COPZ1, CTBP1, CWC15, DAPK1, DDX17, DDX39B, DDX3Y, DDX6, DIDO1, EHMT1, EIF2S2, EIF3G, EIF5, FIP1L1, FNTA, FUS, HMGB1, HNRNPUL2, LARP7, MTA2, PHF11, PPP4R3B, PRPF8, QRICH1, RSRC2, SLC25A3, SMU1, SNRPB, SSR4, SUMO2, SUZ12, THRAP3, TNKS2, TOPBP1, TUFM, UBE2V1, UBE2Z, UBP1, ZMYND8, ZNF430

Column: jci-135-176403-s293.pdf-74-CHTOP
Genes (49): ADPGK, AGGF1, ANKIB1, ARPP19, ATP5F1B, C1orf162, CBFA2T3, CCNT2, CHMP4A, CIAO1, COPB1, COX7A2L, DBI, DDX46, DYNC1H1, EFR3A, FAM76B, FYRD1, HADHA, HERPUD1, HPS1, MIA3, NDUFB4, PCMTD2, POLR2B, PRKCSH, PRPF3, PTPN11, RABGAP1, RETREG3, RIF1, RPN2, RSBN1, SEPHS2, SERPINB9, SFSWAP, SIN3A, SMC1A, SMC4, SNX1, SSBP2, STAT2, SUB1, USP22, WDR48, ZBTB38, ZFP91, ZNF101, ZNF655

Column: jci-135-176403-s293.pdf-75-ARL6IP1
Genes (42): ATP5F1C, ATP5IF1, ATP5ME, CCDC50, CCDC59, CCT5, CHCHD2, DAP3, DERL3, DNAJC13, FAM168B, FAM78A, GZMB, ITGB1, ITM2C, JCHAIN, KPNA6, LILRA4, LPXN, MZB1, NARS1, NSRP1, PARK7, PLD4, PPM1G, PSMB2, REST, RHEX, SEC11C, SERPINF1, SPIB, SSR3, TAF1, TCF4, TINF2, TMED4, TMEM87A, TPP2, TXNDC5, UBQLN1, USO1, YWHAG

Column: jci-135-176403-s293.pdf-76-IRF4
Genes (44): ABHD15, BCL11A, BLNK, C12orf75, CLEC4C, COBLL1, CPNE5, CUX2, CXXC5, DNASE1L3, HSP90B1, IDH3A, LAMP5, LMAN1, MANF, MAP1A, NIBAN3, NRP1, NT5DC2, PACSIN1, PALM2AKAP2, PDIA4, PEBP1, PHEX, POU2AF1, PPIB, PPP1R14B, PTPRS, SCAMP5, SEC61B, SEL1L3, SELENOS, SLAMF7, SLC1A5, SLC7A5, SSR3, SSR4, STMN1, TENT5C, TLR7, TNFRSF17, TNFRSF21, TSPAN13, XBP1

Column: jci-135-176403-s293.pdf-77-OPN3
Genes (48): AHI1, CAV1, CD38, CD79A, CIB2, CLN8, CMKLR1, CNP, CXCR3, CYB561A3, DAB2, DENND5B, DNAJB9, DUSP5, EAF2, ERLEC1, FAABTP, FLT3, GNL3, HYOU1, LGMN, LILRB4, MANEA, MYDGF, NOPCHAP1, OSTC, PDIA6, PERP, PLXNA4, PMEPA1, PPM1J, PRDX4, PRXL2A, RPN2, SCN9A, SEC61G, SLC1A4, SPATS2, SPCS1, ST6GALNAC4, TLR9, TMT1A, TPM2, TRAF4, TUBB6, TXNDC11, VEGFB, ZFAT

Column: jci-135-176403-s293.pdf-78-SLC35F3
Genes (43): ADA, ALG2, BCL7A, CDK2AP2, CLIC3, CRELD2, DAAM1, DNAJB11, EIF2AK4, FABP5, FZD3, GAS6, GLO1, HLA-DPA1, HSPA13, IFNLR1, IL3RA, LIME1, MCOLN2, MLEC, MYO1E, N4BP2, NME1, NUGGC, PFKFB2, PLPP5, PNOC, PTCRA, RASGRP3, RRBP1, SCARB2, SDF2L1, SETBP1, SH3BP4, SRPRB, SSPN, TCF3, TEX14, TFRC, TMED9, TRAM2, TSPAN3, ZNF706

Column: jci-135-176403-s293.pdf-79-TBC1D9
Genes (48): AARS1, ALG5, B4GALT3, BMP8B, BTLA, C11orf24, CALU, CCDC32, CD180, CDCA7L, CEP128, CHPF, CKS2, CLECL1, COMMD3, CREB3L2, DCPS, EIF2AK3, FCER1A, FCRL5, FGD2, GNG7, GPX7, LIMD1, MGAT2, MIXL1, MYBL2, NUS1, ODC1, PDIA5, PDLIM1, PDXP, PGM3, PLAAT3, PREB, RAB30, SEC61A1, SEPTIN11, SLC33A1, SLC41A2, SMARCB1, SND1, SRM, STRBP, STT3A, SYCP2L, TNFRSF13B, TPD52

Column: jci-135-176403-s293.pdf-80-UCK2
Genes (48): ADGRG5, ALDH5A1, CHST12, CLCN5, CLIC4, CLPTM1L, CSNK1E, DDOST, E2F5, ENTPD7, FKBP11, GMPPB, GORASP2, GPATCH11, HERPUD1, HLA-DQA1, HLA-DRB1, IER3IP1, ILF2, MAGED1, MCUR1, MEF2C, MESD, MGLL, MRPS24, MYO1D, NEK8, NME2, P4HB, PAICS, PARVB, PPM1K, PRMT1, PTMS, RAP2A, REXO2, SCRN1, SIDT1, SMPD3, SNRNP25, SPCS2, TEX2, TMEM156, TOP6BL, UBA5, ZDHHC4, ZNF275, ZNF593

Column: jci-135-176403-s293.pdf-81-EDEM1
Genes (49): ADA2, AHCY, AKR1A1, ARL1, ARMCX3, ATG101, ATP5MC1, BET1, BLK, CALR, CCR2, CYCS, DIPK1A, DSN1, DYNLL1, ERP29, FAM3C, FMNL3, GGA2, GMPPA, GRAMD1B, HIGD1A, HLA-DOA, HLA-DQA2, IRF7, IRF8, KDELR1, LRRC59, MDFIC, MIF4GD, MTHFD2, NREP, OAS1, PARP1, PHB1, RPL22L1, SHMT2, SLC2A1, SLC35B1, SMC6, SRP72, STARD7, TMA16, TMED10, TMEM263, TRAM1, UBE2J1, UGCG, ZDHHC14

Column: jci-135-176403-s293.pdf-82-ATP5MC3
Genes (48): ABCE1, ACAT1, ATP5F1A, BPNT2, BUD23, CD2AP, COPZ1, COX5A, DNAJC10, DPAGT1, FDX1, GFPT1, HIBCH, HLA-DPB1, HLA-DRA, HMGN3, HSPE1, KCTD5, KDELR2, KDM5D, KMO, KRTCAP2, LHFPL2, LILRB1, MAN1A1, MRPL51, NDUFV2, NHP2, NUCB2, P2RY14, PAIP1, PLAC8, REPIN1, RIOX2, ROMO1, RPLP0, SINHCAF, SLFN11, SYVN1, TARBP1, TMEM109, TMEM214, TMEM256, TMEM258, TMEM268, TMEM39A, XPNPEP1, YIF1A

Column: jci-135-176403-s293.pdf-83-CISD2
Genes (49): ALCAM, ATP13A2, ATP2A2, BTK, CANX, CCNC, CCT2, CCT8, CD74, CD99, CDC16, CDK6, CHAMP1, CHCHD10, CNDP2, COX6C, ERGIC3, G6PC3, GALNT2, HINT1, HMGA1, HS3ST3B1, IBTK, IQCB1, IVD, LAIR1, LARP1B, MAP4K1, MIF, MRPS14, MRPS33, MTCL2, MTDH, NDUFA7, NDUFAB1, PARK7, PDIA3, PPIA, RAD17, RBBP4, SEC31A, SLC25A5, SNX5, TMED3, TOMM5, TOR3A, UCP2, VAMP8, ZBTB33

Column: jci-135-176403-s293.pdf-84-SNRPN
Genes (49): ACADM, ACSS1, ANXA2, APEX1, CCDC88A, COMT, DTWD1, EDF1, EIF3I, ELL2, FUT8, GCN1, GOLIM4, HINT2, IDH2, IFI27L2, KLHL6, LARP4, LSM5, LZTFL1, MARCHF9, MCEE, MRPL36, MRPL52, MRPL57, MRPS18B, MYCL, NDUFB11, NDUFB4, NDUFB8, P2RX5, PRRC1, PSMA3, RAN, RPS6KA4, SEPHS1, SLC25A39, SLC44A1, SMDT1, SNX25, SUB1, TGFBI, TIMM13, TMED2, UFL1, UFSP2, UQCRH, USP11, YWHAG

Column: jci-135-176403-s293.pdf-85-AQP3
Genes (49): ADI1, AGPAT5, APOBEC3C, ARHGAP31, ATRAID, CBX6, COXFA4, CUTA, DNAJC1, DSTN, EI24, EPRS1, FLNB, GPAA1, GRSF1, HADH, HERC2, HNRNPAB, IARS1, KIF20B, LGALS1, MAGT1, MAP2K6, MCCC2, MORF4L2, MRPL34, NDUFA9, NDUFC2, NRAS, NTAN1, PABPC4, RCC2, RHBDD1, RNASE6, RNASEH1, SEC24A, SEM1, SLC39A7, SLC7A1, SLC9A7, SNRPC, SNRPD2, SPCS3, SRP68, SSRP1, TXNL4A, UFM1, UTP3, ZNF22

Column: jci-135-176403-s293.pdf-86-TCEA1
Genes (49): AK3, APP, ARPC5L, ATP5F1C, BANF1, CCDC117, CKAP2, COX16, DDB1, DDX1, DNAJC15, EID1, EIF2A, EIF5B, EMC7, ERH, FBH1, GPR183, GTF3A, MCM6, MEI1, MRPL9, NOL7, NOP58, OST4, PDHB, PGRMC2, PHACTR1, PRDX1, PSMB2, QDPR, RANBP1, RBIS, RNF5, RPL7L1, SELENOH, SF3B5, SFT2D2, SLC25A23, SLC25A6, SLC38A1, SLC39A6, SNRPG, SNU13, SNX9, TCEAL8, TMEM14C, TSLIG3A, UFC1

Column: jci-135-176403-s293.pdf-87-CPED1
Genes (46): ACP1, ADH5, APOBEC3G, CD27, CEP97, CFAP97, DCTD, DNAJC7, EEF1B2, EEF2, GEN1, HDAC9, KRT10, LAP3, LTV1, MAPK1IP1L, MDH1, METAP2, METTL5, NAXE, NFX1, NOC3L, NPC1, NPIPA1, PDCL3, PPARA, PSMA6, PSMC2, RBBP8, RNASEH2B, RPL35, RPS8, RUSF1, SEC13, SIT1, SNRPE, SRPRA, SSR1, SUMF2, TTC7A, TUFM, TXNDC15, VKORC1L1, ZCRB1, ZFYVE26, ZNF589

Column: jci-135-176403-s293.pdf-88-NOP56
Genes (49): AFF3, ATG4C, ATP5F1B, BANK1, CAPG, CARM1, CNPY2, COX7A2L, CYP51A1, DCK, DERL1, EIF2S1, FARP2, GEMIN7, GOSR2, HLA-DQB1, HSP90AB1, HSPA5, LAX1, LY9, MFF, MRPL3, MTRR, NUP42, NXPE3, POLR2K, PSMB6, RAP1GDS1, RBBP7, RBM3, RPL7A, RPS27L, RPS4X, RPS5, RPSA, RUFY3, SEC23B, SKIC3, SLC12A2, SNRPB2, SUMO3, TIMM17A, TMX3, UCHL3, UQCRQ, USP14, VDAC1, WDR41, ZBTB10

Column: jci-135-176403-s293.pdf-89-CASP3
Genes (47): ACO2, ADPRH, AGA, APPL1, ARF4, CERS6, CIAO2A, CLINT1, COX18, EBAG9, EBNA1BP2, EEF2K, EIF1AX, EIF2S2, FKBP3, GLT8D1, HMGXB3, HYCC1, IDE, LMO4, MAGEH1, MDN1, MRPL2, NANS, NPM1, NUCLEOLIN, NUDT1, PSMC3, PSMD8, PWP1, RACK1, RFTN1, RPL18A, RPS11, RPS19, SEC24D, SEC63, SLC2A6, SPINT2, SPN, SSB, STAMBPL1, TMCO1, TMEM230, TRIO, TTC3, ZRANB2

Column: jci-135-176403-s293.pdf-90-COX7C
Genes (49): ABI2, APOBEC3F, ARL6IP1, ARMCX6, ASPHD2, CDYL, CHCHD7, COX17, COX7A2, CRYBG3, CYC1, DDI2, DNAJC19, DNAJC21, EIF3M, EIF4A3, EIF4G1, FUNDC2, GSPT1, GSTP1, IGFLR1, ITGB7, LDHB, MBNL2, MRPL37, NDUFS5, OXR1, PAK1IP1, PDCD5, PDXDC1, POLE3, PTRHD1, RABAC1, RAD23A, RBX1, RFC1, RPL10A, RPL24, RPL3, RPLP1, RTRAF, SAR1B, SLC3A2, SNRPD1, STT3B, SURF4, SYNGR2, TIMCC, YIPF5

Column: jci-135-176403-s293.pdf-91-PPM1G
Genes (48): AAMP, ACADVL, ARHGAP18, ATP13A1, ATP5PF, CYBB, DAD1, ECH1, EIF2AK1, EIF5A, EZH2, EZR, FAM174C, GANAB, GOLGA3, HLA-DMA, HLA-DMB, HLA-DRB5, HMGN1, IPO5, ITGB1, MCTS1, MRPL16, NDUFS6, NMT1, NNT, PHB2, POLR2L, RBMX, RPL37A, RPS18, RPS23, RPS7, SLC30A5, SNX4, SSBP1, TARS1, TBC1D9B, TIFA, TOMM22, TOMM6, TOMM70, TSEN15, UBE3A, UPF3A, USO1, VPS36, YARS1

Column: jci-135-176403-s293.pdf-92-TRA2B
Genes (46): ARFGEF2, ATP1B3, ATP5MK, ATP5PO, ATP8B2, BCCIP, BTAF1, CCT6A, CLCC1, COPG1, COQ5, DDX18, DYNLRB1, GLCCI1, HCFC1, HM13, HSPH1, KIAA0930, KTN1, LRRK1, MRPS34, NABP2, NDUFB5, NDUFS3, NDUFS4, NGLY1, NUDCD2, PRKRA, PTPN2, RPL15, RPL18, RPL22, RPL23A, RPL4, RPL5, RPS17, RUVBL1, SLC25A46, SMIM15, TOMM20, TRMT112, TSPAN31, UBB, UCHL5, VOPP1, YWHAE

Column: jci-135-176403-s293.pdf-93-NDUFAF3
Genes (49): ACBD3, ANKIB1, ATP5MF, BLMH, CAMTA1, CBFA2T3, CETN3, CFAP298, CHCHD2, DCAF13, EEF1G, EIF3F, GUSB, HNRNPA1, HSPD1, IMP3, MAN2B1, MRPS15, MRPS21, MRPS31, MRPS7, NSMCE4A, OFD1, PAFAH2, PFDN4, PMVK, POMP, PSMA2, RPL10, RPL36A, RPL6, RPS13, RPS15A, RPS2, RUNX2, SCFD1, SNRPF, SRSF2, TECR, TLE5, TMEM243, TMEM50B, UBFD1, UBXN2A, UQCRFS1, UTP14A, WBP1, YBX1, ZC3H15

Column: jci-135-176403-s293.pdf-94-GTF3C6
Genes (49): AAAS, AK2, APOOL, ATP5MG, CBX5, CHD9, CRIP1, CYB5B, DPYSL2, EIF3E, FEZ2, GNAS, GTF2A2, HLTF, HSD17B4, IRAK1, LARP1, LRRC58, MAN2A1, MRPL15, MTCH2, MTMR1, NDUFB2, NIPA2, NPC2, OAS2, OGT, PA2G4, PMM2, PSMD14, R3HDM1, RAB2B, RDH11, RMC1, RMDN3, RPA3, RPL12, RPL8, RPS16, RPS24, RPS28, SLAMF1, SLC50A1, SUGT1, SYNCRIP, TMED5, TMX1, TP53RK, UBE2E2

Column: jci-135-176403-s293.pdf-95-RPL23
Genes (49): ANAPC5, ARL4C, ARL5A, ATP5ME, BTF3, BUB3, CCDC90B, CCT4, CMPK1, COPB1, CPSF3, CYSLTR1, DBI, DDX27, DLAT, FTSJ1, HAUS1, HAX1, HDLBP, IRF2BP2, MAPKAPK2, MRPS16, MRPS23, MYCBP, MZT2B, NACA, NDUFA11, NHLRC2, PCNT, PEA15, PPA2, PPP1R16B, PTMA, RIOK2, RPL27A, RPL29, RPS21, RSL1D1, RWDD1, SERP1, SETDB2, SLC25A3, SMC4, SNRNP27, SRP19, STX18, TATDN3, TSLIG3B, ZNRF2

Column: jci-135-176403-s293.pdf-96-BRI3BP
Genes (49): AHNAK, AIMP1, AK6, ARHGAP5, ARMC1, BEX4, CD164, DAZAP1, DDX24, DNAJC4, DUS1L, FBL, G3BP1, GOT2, HNRNPA3, HSD17B10, HSPA9, ILF3, LARS1, LSM7, MRPS10, NARS1, NAT10, NDUFA3, NDUFC1, NOLC1, NUTF2, ORMDL3, PDCD2, PDHA1, PFDN2, PHAX, PI4K2B, PLP2, PSMA5, RPL27, RPS3A, SMARCE1, TCERG1, TM9SF1, TM9SF3, TMSB10, TRIM44, TSFM, TXLNA, UBE2N, UBE2V1, YTHDF2, YWHAQ

Column: jci-135-176403-s293.pdf-97-C11orf58
Genes (47): AIMP2, ANKRD28, ARL14EP, ATF4, ATP5MC2, BPNT1, C1QBP, CAPN15, CNOT9, CTSH, CYP20A1, DARS1, EIF3B, ELAVL1, EMC4, EPM2AIP1, GLS, MAP4, MRPS30, N4BP2L1, NSD2, NSUN2, NUP210, PAGR1, PPA1, PPP3CC, RABL6, RAD50, RPL17, RPL36, RPL7, RPN1, RPS12, RPS20, RSL24D1, SCYL3, SDAD1, SERBP1, SLC35B2, SOD1, SPRING1, SRP54, TMEM147, TRAPPC2L, TSPYL2, UTP4, ZMIZ2

Column: jci-135-176403-s293.pdf-98-IPO7
Genes (48): ABRACL, API5, ARFIP2, BICD1, BLTP2, BSCL2, C5orf15, CAND1, CCT3, CCT7, CLCN3, COPB2, CSNK2A1, EIF4A1, ERG28, FARSB, HNRNPR, MACO1, MIEF1, MRPL18, MRPL20, MRPL35, MT-CO1, MTIF2, MXD4, NASP, NCOA3, NDUFA5, NDUFAF4, NUCKS1, OSBPL3, PFDN6, PRDX2, PSME2, RAB4A, RPL13A, RPL35A, RPS26, SELENOK, SEPTIN6, SKA2, SLIRP, SMIM30, TMED7, TSR1, TULP4, ZDHHC21, ZNF92

Column: jci-135-176403-s293.pdf-99-SLC35C2
Genes (48): AASDHPPT, AIDA, ALG3, ATOSA, ATP5PB, BTBD1, BZW2, C19orf53, CASP10, CGAS, CIAO2B, CRLS1, DENND1B, GLRX5, GNA12, GNL2, GOLPH3L, GTF2H3, GUF1, HPS5, LPXN, M6PR, MPHOSPH10, NDUFAF8, NIFK, NUP88, PAXX, PIGT, PLEKHA7, PSMB5, PYURF, RPL13, RPL19, RPL26, RPL36AL, RPL37, RPL9, RPS14, SLC25A36, SMAD5, SMARCAD1, SRSF6, TIMM8B, TPP2, UNC93B1, VDAC3, ZBTB38, ZMYND11
